Source: Rummagene, which extracts columns of genes from supplementary tables. Genes are given as human symbols even where the study used another organism, and not in the table's order.

Genes (7): MYH1 GAPDH MYOG MYH2 MYH7 MYOD1 PPARGC1A
Column: ijbsv15p2584.nxml--GENE
Caption: same sample as internal control. The sequences of primers used are described in Table **2**  Primers sequences for human genesMYH1GAPDHMYH2PGC1AMYH7MYOGMYOD1

Paper: PMC6854377
